Paper: PMC11602636
Source: Rummagene, which extracts columns of genes from supplementary tables. Genes are given as human symbols even where the study used another organism, and not in the table's order.

Column: mmc2.csv--gene
Genes (48): SCN5A VKORC1 NCS1 CD86 TPK1 APP LDLR HRAS HMBS TP53 SLC6A4 BRCA1 ERBB2 KCNH2 SNCA KCNQ4 CYP2C9 AICDA GYPA GDI1 SRC PTEN SUMO1 HMGCR CCR5 YAP1 CALM1 KCNQ1 ACE2 UBE2I CBS GCK MPL TECR NUDT15 CYP2C19 ADRB2 RAF1 MSH2 MAPK1 TARDBP PSAT1 CXCR4 BRAF MTHFR LDLRAP1 TPMT DLG4

Column: mmc4.csv--gene
Genes (29): TPK1 CYP2C9 HRAS LDLRAP1 CBS HMBS PTEN BRCA1 KCNQ1 CALM1 GCK KCNQ4 HMGCR KCNH2 MTHFR ADRB2 RAF1 VKORC1 CXCR4 TARDBP GDI1 PSAT1 ACE2 SNCA TP53 MSH2 SLC6A4 MAPK1 TPMT

Column: mmc5.csv--gene_symbol
Genes (47): MSH2 SLC6A4 NUDT15 KCNQ4 GCK GYPA ADRB2 HRAS ACE2 CYP2C9 KCNH2 MTHFR CCR5 TPMT SRC BRCA1 TECR PTEN MPL SCN5A NCS1 BRAF CBS MAPK1 CXCR4 VKORC1 DLG4 LDLRAP1 PSAT1 APP UBE2I AICDA HMGCR RAF1 HMBS KCNQ1 CYP2C19 SNCA CALM1 CD86 TPK1 ERBB2 TARDBP TP53 GDI1 YAP1 SUMO1
